Paper: PMC8856743
Gene lists read by software from the paper's tables and supplementary files (Rummagene). Names were converted to human gene symbols, whatever the organism studied; row order is not kept.

Column: mmc12.xlsx-Cox_diploid-Supplementary_Table_11_Cox_proportional_hazards_multivariate_analysis_diploid_samples; mmc13.xlsx-Cox_all-Supplementary_Table_12_Cox_proportional_hazards_multivariate_analysis_all_samples; mmc9.xlsx-asCN_SNVs_enrichment-Supplementary_Table_8_deleterious_SNVs_enrichment_in_asCN_classes
Caption: 11 or CN-LOH versus WT (N = 12), in the absence of deleterious SNVs (**Table S11**)  Table S11. Cox proportional hazards multivariate analysis (diploid samples), related to Figure 3
Genes (163): ABL1, AFF3, AFF4, AKT1, AKT2, AKT3, ALK, APC, ARNT, ASXL1, ATM, ATR, AURKA, AXIN1, AXIN2, BAX, BCL11A, BCL11B, BCL2, BCL6, BCL9, BIRC3, BLM, BMPR1A, BMPR1B, BMPR2, BRAF, BRCA1, BRCA2, BRD4, CARD11, CCND1, CCND2, CCNE1, CD79A, CD79B, CDC73, CDH1, CDK2, CDK4, CDK6, CDKN1B, CDKN2A, CHEK1, CHEK2, CIC, CREB3L2, CREBBP, CRTC1, CTNNA1, CTNNB1, DCC, DDB2, DDIT3, DDX5, DDX6, EGFR, ELK4, ERBB2, ERCC1, ERCC2, ERG, EWSR1, EXT1, EXT2, FANCA, FAS, FBXW7, FCGR2B, FGFR1, FGFR2, FGFR3, FH, FLT3, FOS, FOXO1, GABPA, GABPB1, GABPB2, GLI1, HIP1, HIPK2, HNRNPA2B1, HOXA11, HRAS, IL6ST, ILK, INPP4B, JAK1, JAK2, JAK3, JUN, KDR, KMT2A, KRAS, LCK, MDM2, MECOM, MEN1, MITF, MLH1, MLLT10, MSH2, MSH6, MUTYH, MYC, MYCN, NBN, NF1, NF2, NOTCH1, NOTCH2, NRAS, PAX5, PBX1, PIK3CA, PIM1, POU2AF1, POU5F1, PRDM16, PRKDC, PSIP1, PTCH1, PTEN, RAF1, RAP1GDS1, RARA, RARB, RARG, RB1, RBL2, RECQL4, ROS1, SDHA, SDHB, SDHC, SDHD, SHH, SMAD2, SMAD3, SMAD4, SMO, SOX2, SOX6, STK11, SUFU, SUZ12, TAL1, TCL1A, TET1, TGFBR1, TGFBR2, TNFAIP3, TP53, TSC1, TSC2, VHL, WNT1, WNT5A, WRN, WT1, XPA, XPC

Column: mmc19.xlsx-expression_gene_signatures-Supplementary_Table_18_Expression_gene_signatures
Caption: al., 2016, we tested the activation of a set of selected proliferative (STAR Methods; **Table S18**)  Table S18. Expression gene signatures, related to Figure 2
Genes (30): ASF1B, ASPM, BIRC5, BUB1B, CDC20, CDCA3, CDCA8, CDKN3, CENPF, CENPM, CEP55, DLGAP5, DTL, FOXM1, KIF11, KIF20A, MCM10, NUSAP1, ORC6, PBK, PCLAF, PLK1, PRC1, PTTG1, RAD51, RAD54L, RRM2, SKA1, TK1, TOP2A

Column: mmc19.xlsx-expression_gene_signatures-Unnamed_1
Caption: al., 2016, we tested the activation of a set of selected proliferative (STAR Methods; **Table S18**)  Table S18. Expression gene signatures, related to Figure 2
Genes (25): CCNA2, CCNB1, CCNB2, CDC20, CENPA, CKS1B, DDX39A, ELAVL1, FEN1, GAR1, H2AZ1, KPNA2, MAD2L1, MCM2, MCM3, MCM4, MCM7, NCAPD2, NSD2, PCCB, PCNA, RPA3, SNRPB, TFDP1, ZWINT

Column: mmc19.xlsx-expression_gene_signatures-Unnamed_2
Caption: al., 2016, we tested the activation of a set of selected proliferative (STAR Methods; **Table S18**)  Table S18. Expression gene signatures, related to Figure 2
Genes (69): AHCYL1, AKT3, ANO10, ANTXR1, ATP6V0E1, ATXN1, B4GALT2, BASP1, BHLHE40, BLVRA, CALU, CAP1, CAST, CAV1, CLIC4, CTSL, CYB5R3, ELOVL1, EMC3, EMP3, FKBP14, FN1, FST, GNA12, GOLT1B, HECTD3, HEG1, HOMER3, IGFBP3, IL6ST, ITCH, LEPROT, LGALS1, LIMA1, LPP, MED8, MMP2, MUL1, MYO10, NAGK, NR1D2, NRIP3, P3H1, P3H2, P4HA2, PKIG, PLOD2, PMP22, POFUT2, POMGNT1, PRKAR2A, RHOC, RRAGC, SEC22B, SERPINB8, SPAG9, SQSTM1, TIMP2, TRIM16, TRIO, TUBB2A, VEGFC, VIM, WASL, YIPF5, YKT6, ZBTB38, ZCCHC24, ZMPSTE24

Column: mmc19.xlsx-expression_gene_signatures-Unnamed_3
Caption: al., 2016, we tested the activation of a set of selected proliferative (STAR Methods; **Table S18**)  Table S18. Expression gene signatures, related to Figure 2
Genes (50): AURKA, BCL11B, BIRC5, BLMH, BRD8, BUB1B, CCNA2, CDC5L, CDK1, CENPE, CENPN, CTH, DLGAP5, HMGB2, IDH2, ISOC1, KIF22, LIG1, LSM2, MCM2, MCM5, MCM7, MYBL2, NASP, NCAPD2, NCAPH, NMI, NUDT21, PCLAF, PCNA, PIGO, PLK1, PLK4, POLD2, RACGAP1, RAD51, RFC2, RFC3, RFC5, RPA2, SMAD4, SMC4, SSRP1, TAB2, TCOF1, TIMELESS, TIPIN, TOP2A, UBE2C, USP1

Column: mmc19.xlsx-expression_gene_signatures-Unnamed_4
Caption: al., 2016, we tested the activation of a set of selected proliferative (STAR Methods; **Table S18**)  Table S18. Expression gene signatures, related to Figure 2
Genes (20): ANXA7, ATG7, BDNF, CDKN2B, CHFR, CNDP2, ENO3, F3, GIPC2, GJB5, HSPB7, IMPACT, P2RY14, PCDH7, PKD1, PLCG2, SNCA, SNCG, TMEM140, TMEM40

Column: mmc19.xlsx-expression_gene_signatures-Unnamed_5
Caption: al., 2016, we tested the activation of a set of selected proliferative (STAR Methods; **Table S18**)  Table S18. Expression gene signatures, related to Figure 2
Genes (39): PSMA1, PSMA2, PSMA3, PSMA4, PSMA5, PSMA6, PSMA7, PSMA8, PSMB10, PSMB2, PSMB3, PSMB5, PSMB6, PSMB7, PSMB8, PSMB9, PSMC1, PSMC2, PSMC3, PSMC4, PSMC5, PSMC6, PSMD1, PSMD11, PSMD12, PSMD13, PSMD14, PSMD2, PSMD3, PSMD4, PSMD6, PSMD7, PSMD8, PSMD9, PSME1, PSME2, PSME3, PSME4, PSMF1

Column: mmc21.xlsx-TS_OG_and_ESSENTIAL_genes-Unnamed_3
Caption: et al., 2013. Given these premises, we tested whether the asCN status of TSGs (**Table S20**)  Table S20. List of tumor suppressor, oncogenes, and essential genes, related to Figures 3 and 4
Genes (1629): AAMP, AARS1, AARS2, AASDHPPT, AATF, ABCE1, ABCF1, ABHD11, ABL1, ABT1, ACIN1, ACO2, ACTB, ACTL6A, ACTR10, ACTR1A, ACTR2, ACTR6, ACTR8, ADAT3, ADRM1, ADSL, AFF3, AFF4, AFG2B, AFG3L2, AHCTF1, AHCY, AHCYL1, AIRIM, AK6, AKIRIN2, AKT1, AKT2, AKT3, ALDOA, ALG1, ALG2, ALK, ALYREF, ANAPC1, ANAPC10, ANAPC11, ANAPC13, ANAPC15, ANAPC2, ANAPC4, ANAPC5, ANKLE2, ANKRD11, ANLN, AP2M1, AP2S1, APC, AQR, ARCN1, ARF4, ARIH1, ARL2, ARMC7, ARNT, ARPC3, ARPC4, ASXL1, ATF4, ATL2, ATM, ATP2A2, ATP5F1A, ATP5F1B, ATP5F1C, ATP5F1E, ATP5MF, ATP5PB, ATP6V0B, ATP6V1A, ATP6V1B2, ATP6V1C1, ATP6V1D, ATP6V1E1, ATP6V1F, ATP6V1G1, ATP6V1H, ATR, ATRIP, AURKA, AURKAIP1, AURKB, AXIN1, AXIN2, BANF1, BANP, BAX, BCAS2, BCL11A, BCL11B, BCL2, BCL2L1, BCL6, BCL9, BCLAF1, BCS1L, BDP1, BIRC3, BLM, BMPR1A, BMPR1B, BMPR2, BMS1, BNIP1, BORA, BRAF, BRAT1, BRCA1, BRCA2, BRD4, BRD8, BRF1, BRF2, BRIX1, BUB3, BUD13, BUD31, BYSL, C19orf53, C1D, C1QBP, C9orf78, CAMLG, CAP1, CARD11, CBLL1, CCAR1, CCDC174, CCDC59, CCDC86, CCNA2, CCND1, CCND2, CCNE1, CCNH, CCNK, CCNL1, CCT2, CCT3, CCT4, CCT5, CCT6A, CCT7, CCT8, CD2BP2, CD79A, CD79B, CDAN1, CDC123, CDC16, CDC20, CDC23, CDC26, CDC27, CDC37, CDC40, CDC42, CDC45, CDC5L, CDC6, CDC7, CDC73, CDCA5, CDCA8, CDH1, CDIPT, CDK1, CDK2, CDK4, CDK6, CDK7, CDK9, CDKN1B, CDKN2A, CDT1, CEBPZ, CENATAC, CENPA, CENPC, CENPE, CENPH, CENPK, CENPN, CENPT, CENPW, CEP192, CEP55, CEP85, CFDP1, CFL1, CHAF1A, CHAF1B, CHCHD1, CHCHD4, CHD4, CHEK1, CHEK2, CHERP, CHMP1A, CHMP2A, CHMP3, CHMP4B, CHMP6, CHMP7, CHORDC1, CHTF8, CIAO1, CIAO2B, CIAO3, CIAPIN1, CIC, CINP, CKAP5, CLASRP, CLNS1A, CLP1, CMPK1, CMTR1, CNOT1, COASY, COG1, COG3, COG4, COG8, COPA, COPB1, COPB2, COPE, COPG1, COPS2, COPS3, COPS4, COPS5, COPS6, COPZ1, COQ2, COQ4, COX11, COX15, COX17, COX5B, COX7C, CPSF1, CPSF2, CPSF3, CPSF4, CPSF6, CREB3L2, CREBBP, CRLS1, CRNKL1, CRTC1, CSE1L, CSNK1A1, CSNK2B, CSTF1, CSTF3, CTNNA1, CTNNB1, CTNNBL1, CTPS1, CTR9, CTU2, CUL1, CUL2, CUL3, CWC22, CWF19L2, CXXC1, CYC1, CYCS, DAD1, DAP3, DARS1, DBR1, DCC, DCLRE1B, DCTN1, DCTN2, DCTN3, DCTN4, DCTN5, DCTN6, DDB1, DDB2, DDIT3, DDOST, DDX1, DDX11, DDX18, DDX19A, DDX20, DDX21, DDX23, DDX24, DDX27, DDX41, DDX42, DDX46, DDX49, DDX5, DDX51, DDX52, DDX54, DDX55, DDX56, DDX59, DDX6, DENR, DHDDS, DHFR, DHODH, DHPS, DHX15, DHX16, DHX33, DHX36, DHX37, DHX8, DHX9, DIDO1, DIMT1, DIS3, DMAP1, DNAJA3, DNAJC11, DNAJC17, DNAJC8, DNAJC9, DNLZ, DNM1L, DNTTIP2, DOHH, DOLK, DONSON, DPAGT1, DPH1, DPH3, DR1, DSN1, DTL, DTYMK, DUT, DYNC1H1, DYNC1I2, DYNLL1, DYNLRB1, E4F1, EARS2, EBNA1BP2, ECD, ECT2, EDC4, EEF1A1, EEF1B2, EEF1G, EEF2, EEFSEC, EFTUD2, EGFR, EIF1, EIF1AD, EIF2B1, EIF2B2, EIF2B3, EIF2B4, EIF2B5, EIF2S1, EIF2S2, EIF3A, EIF3B, EIF3CL, EIF3D, EIF3F, EIF3G, EIF3H, EIF3I, EIF3L, EIF3M, EIF4A1, EIF4A3, EIF4B, EIF4E, EIF4G1, EIF4G2, EIF5, EIF5A, EIF6, ELAC2, ELK4, ELP2, ELP3, ELP5, ELP6, EMC1, EMC3, EMC7, ENO1, EPRS1, ERAL1, ERBB2, ERCC1, ERCC2, ERG, ERH, ESF1, ESPL1, ETF1, EWSR1, EXOC1, EXOC3, EXOC4, EXOC5, EXOC7, EXOSC1, EXOSC10, EXOSC2, EXOSC3, EXOSC4, EXOSC5, EXOSC6, EXOSC7, EXOSC8, EXOSC9, EXT1, EXT2, FAF2, FAM32A, FANCA, FARSA, FARSB, FAS, FASTKD5, FAU, FBL, FBXO5, FBXW7, FCF1, FCGR2B, FDPS, FDXR, FEN1, FGFR1, FGFR2, FGFR3, FH, FIP1L1, FLT3, FNBP4, FOS, FOXO1, FTSJ3, FXN, GABPA, GABPB1, GABPB2, GAK, GAPDH, GAR1, GBF1, GEMIN4, GEMIN5, GEMIN6, GET1, GET3, GFM1, GGPS1, GINS1, GINS2, GINS3, GINS4, GLE1, GLI1, GLMN, GLRX3, GLRX5, GMPPB, GMPS, GNL2, GNL3, GOSR2, GPN1, GPN2, GPN3, GPS1, GRB2, GRPEL1, GRSF1, GRWD1, GSPT1, GTF2A1, GTF2A2, GTF2B, GTF2E1, GTF2F2, GTF2H1, GTF2H2, GTF2H2C, GTF2H3, GTF2H4, GTF3A, GTF3C1, GTF3C2, GTF3C4, GTF3C5, GTF3C6, GTPBP4, GUK1, H2AX, H2AZ1, H3-3A, HAPSTR1, HARS1, HARS2, HAUS1, HAUS3, HAUS4, HAUS5, HAUS8, HDAC3, HEATR1, HECTD1, HGS, HINFP, HIP1, HIPK2, HJURP, HMGB1, HMGCR, HMGCS1, HMGN2, HNRNPA2B1, HNRNPC, HNRNPH1, HNRNPK, HNRNPL, HNRNPM, HNRNPU, HOXA11, HRAS, HSCB, HSF1, HSPA14, HSPA5, HSPA9, HSPD1, HSPE1, HUS1, HYOU1, HYPK, IARS1, IARS2, IK, IL6ST, ILF2, ILF3, ILK, IMP3, IMP4, IMPDH2, INCENP, ING3, INO80, INPP4B, INTS1, INTS10, INTS12, INTS15, INTS2, INTS3, INTS4, INTS7, INTS8, INTS9, IPO11, IPO13, IPO7, IPO9, ISCA2, ISCU, ISG20L2, JAK1, JAK2, JAK3, JMJD6, JUN, KANSL1, KANSL2, KANSL3, KARS1, KAT5, KAT8, KATNB1, KCMF1, KCTD10, KDM2A, KDR, KIF11, KIF18A, KIF18B, KIF20A, KIF23, KIN, KMT2A, KPNB1, KRAS, KRI1, KRR1, KTI12, LAMTOR2, LAMTOR4, LARS1, LARS2, LCK, LENG8, LETM1, LIN54, LONP1, LRPPRC, LRR1, LSG1, LSM10, LSM11, LSM12, LSM2, LSM3, LSM4, LSM5, LSM7, LTO1, LTV1, LUC7L3, LYRM4, MAD2L1, MAD2L2, MAGOH, MAK16, MARS2, MASTL, MAT2A, MAU2, MBTPS1, MCL1, MCM2, MCM3, MCM3AP, MCM4, MCM5, MCM6, MCM7, MCMBP, MCRS1, MDM2, MDN1, MECOM, MED1, MED11, MED17, MED18, MED19, MED20, MED21, MED22, MED28, MED30, MED4, MED7, MED8, MEN1, MEPCE, METAP1, METAP2, METTL1, METTL14, METTL17, METTL3, MFAP1, MFN2, MIOS, MIPEP, MIS12, MIS18BP1, MITF, MLH1, MLLT10, MLST8, MMS19, MNAT1, MOCS3, MPHOSPH10, MRGBP, MRPL10, MRPL12, MRPL13, MRPL14, MRPL15, MRPL16, MRPL17, MRPL18, MRPL19, MRPL2, MRPL20, MRPL21, MRPL23, MRPL27, MRPL28, MRPL3, MRPL32, MRPL33, MRPL34, MRPL35, MRPL39, MRPL4, MRPL40, MRPL41, MRPL43, MRPL45, MRPL50, MRPL53, MRPL54, MRPL55, MRPL9, MRPS10, MRPS11, MRPS12, MRPS14, MRPS16, MRPS18A, MRPS18B, MRPS21, MRPS22, MRPS23, MRPS24, MRPS25, MRPS26, MRPS27, MRPS31, MRPS34, MRPS35, MRPS5, MRPS6, MRPS7, MRPS9, MRTO4, MSH2, MSH6, MSTO1, MTBP, MTG2, MTOR, MTPAP, MTREX, MUTYH, MVD, MVK, MYBBP1A, MYBL2, MYC, MYCN, NAA20, NAA25, NAA35, NAA50, NACA, NAE1, NAF1, NAPA, NARS1, NASP, NAT10, NBAS, NBN, NCAPD2, NCAPD3, NCAPG, NCAPG2, NCAPH, NCAPH2, NCBP1, NCBP2, NDC80, NDOR1, NDUFA8, NDUFAB1, NDUFAF3, NDUFB10, NDUFB4, NDUFB6, NDUFB7, NDUFB8, NDUFS2, NDUFS5, NDUFS8, NEDD1, NELFA, NELFB, NELFCD, NF1, NF2, NFS1, NFYB, NHLRC2, NHP2, NIP7, NLE1, NMD3, NMT1, NOB1, NOC2L, NOC3L, NOC4L, NOL10, NOL11, NOL12, NOL6, NOL7, NOL8, NOL9, NOLC1, NOM1, NOP10, NOP14, NOP16, NOP2, NOP56, NOP58, NOP9, NOPCHAP1, NOTCH1, NOTCH2, NPAT, NPIPA1, NPLOC4, NPM1, NR2C2AP, NRAS, NRBP1, NRDE2, NRF1, NSA2, NSF, NSL1, NSMCE1, NSMCE2, NSUN4, NUBP1, NUBP2, NUCLEOLIN, NUDC, NUDCD3, NUDT21, NUDT4, NUF2, NUP107, NUP133, NUP153, NUP155, NUP160, NUP205, NUP214, NUP43, NUP54, NUP85, NUP88, NUP93, NUP98, NUS1, NUTF2, NVL, NXF1, OGDH, OIP5, OPA1, ORC3, ORC4, ORC5, ORC6, OSGEP, OSTC, PABPC1, PABPN1, PAF1, PAFAH1B1, PAICS, PAK1IP1, PAM16, PARS2, PAX5, PAXBP1, PBX1, PCBP1, PCBP2, PCF11, PCID2, PCNA, PCYT1A, PDAP1, PDCD11, PDCD2, PDCD7, PDRG1, PELO, PELP1, PES1, PET117, PFDN1, PFDN2, PFDN6, PFN1, PGAM1, PGD, PGS1, PHB1, PHB2, PHF12, PHF5A, PI4KA, PIK3C3, PIK3CA, PIM1, PKM, PKMYT1, PLK1, PLK4, PMF1, PMPCA, PMPCB, PMVK, PNKP, PNN, PNO1, PNPT1, POGZ, POLA2, POLD2, POLD3, POLG2, POLR1A, POLR1B, POLR1C, POLR1E, POLR1F, POLR1H, POLR2A, POLR2B, POLR2C, POLR2D, POLR2E, POLR2F, POLR2G, POLR2H, POLR2I, POLR2J, POLR2L, POLR3A, POLR3B, POLR3C, POLR3D, POLR3E, POLR3H, POLR3K, POLRMT, POP1, POP4, POP5, POP7, POU2AF1, POU5F1, PPA1, PPA2, PPAT, PPIA, PPIE, PPIH, PPIL4, PPP1CA, PPP1CB, PPP1R10, PPP1R11, PPP1R12A, PPP1R15B, PPP1R2, PPP1R7, PPP1R8, PPP2CA, PPP2R3C, PPP4C, PPP4R2, PPRC1, PPWD1, PRC1, PRDM10, PRDM16, PREB, PRELID1, PRIM1, PRKDC, PRKRIP1, PRMT1, PRMT5, PRPF19, PRPF3, PRPF31, PRPF38A, PRPF38B, PRPF4, PRPF40A, PRPF6, PRPF8, PSIP1, PSMA1, PSMA3, PSMA5, PSMA6, PSMA7, PSMB1, PSMB2, PSMB3, PSMB4, PSMB5, PSMB6, PSMB7, PSMC2, PSMC3, PSMC4, PSMC5, PSMC6, PSMD1, PSMD11, PSMD12, PSMD13, PSMD14, PSMD2, PSMD3, PSMD4, PSMD6, PSMD7, PSMG1, PSMG2, PSMG3, PSMG4, PTBP1, PTCD3, PTCH1, PTEN, PTMA, PTPMT1, PTPN11, PTPN23, PUF60, PWP1, PWP2, PYROXD1, QRSL1, RABGGTA, RABGGTB, RABIF, RAC1, RACGAP1, RAD17, RAD51, RAD51C, RAD51D, RAD9A, RAE1, RAF1, RAN, RANGAP1, RAP1GDS1, RARA, RARB, RARG, RARS1, RARS2, RB1, RBBP4, RBBP5, RBBP6, RBBP8, RBL2, RBM14, RBM17, RBM19, RBM22, RBM25, RBM28, RBM39, RBM42, RBM48, RBM8A, RBX1, RCC1, RCOR1, RECQL4, REV3L, RFC2, RFC3, RFC4, RFC5, RFT1, RGP1, RICTOR, RINT1, RIOK1, RIOK2, RNASEH2C, RNF168, RNF20, RNF4, RNF40, RNF8, RNGTT, RNMT, RNPC3, ROMO1, ROS1, RPA1, RPA2, RPA3, RPAIN, RPAP1, RPAP3, RPE, RPF1, RPF2, RPL10A, RPL11, RPL12, RPL13, RPL14, RPL15, RPL17, RPL18, RPL18A, RPL19, RPL23, RPL23A, RPL24, RPL26, RPL27, RPL27A, RPL29, RPL3, RPL30, RPL31, RPL32, RPL34, RPL35, RPL36, RPL36AL, RPL37, RPL37A, RPL38, RPL4, RPL41, RPL6, RPL7, RPL7A, RPL7L1, RPL8, RPL9, RPLP0, RPLP1, RPLP2, RPN1, RPN2, RPP14, RPP21, RPP30, RPP40, RPRD1B, RPS11, RPS12, RPS13, RPS14, RPS15, RPS15A, RPS16, RPS17, RPS18, RPS19, RPS19BP1, RPS2, RPS20, RPS21, RPS23, RPS24, RPS25, RPS27, RPS27A, RPS28, RPS29, RPS3, RPS3A, RPS5, RPS6, RPS7, RPS8, RPSA, RPTOR, RPUSD4, RRM1, RRM2, RRN3, RRP1, RRP12, RRP15, RRP7A, RRP9, RRS1, RSL1D1, RSL24D1, RSRC2, RTCB, RTF1, RTF2, RTTN, RUMY2, RUVBL1, RUVBL2, SACM1L, SAE1, SAMM50, SAP130, SAP18, SAP30BP, SARNP, SART1, SART3, SASS6, SBNO1, SCAP, SCD, SCFD1, SDAD1, SDE2, SDHA, SDHB, SDHC, SDHD, SEC13, SEC16A, SEC61A1, SEC61B, SEC61G, SEC63, SEH1L, SENP6, SEPHS2, SEPSECS, SERBP1, SETD1A, SF1, SF3A1, SF3A2, SF3A3, SF3B1, SF3B2, SF3B3, SF3B4, SF3B5, SFSWAP, SHH, SHQ1, SIN3A, SKA1, SKA3, SKIC8, SKP1, SLBP, SLC25A26, SLC25A3, SLC35B1, SLC39A7, SLC7A5, SLC7A6OS, SMAD2, SMAD3, SMAD4, SMC2, SMC3, SMC4, SMC5, SMC6, SMG1, SMG5, SMG6, SMG7, SMN2, SMNDC1, SMO, SMU1, SNAP23, SNAPC1, SNAPC2, SNAPC3, SNAPC4, SNAPC5, SNF8, SNIP1, SNRNP200, SNRNP25, SNRNP27, SNRNP35, SNRNP40, SNRNP48, SNRNP70, SNRPA1, SNRPB, SNRPC, SNRPD1, SNRPD2, SNRPD3, SNRPE, SNRPF, SNRPG, SNUPN, SNW1, SOD1, SOD2, SON, SOX2, SOX6, SPC24, SPC25, SPCS2, SPCS3, SPDL1, SPRTN, SPTLC1, SPTSSA, SRBD1, SRCAP, SRF, SRFBP1, SRP14, SRP19, SRP54, SRP72, SRP9, SRPRB, SRRM1, SRRM2, SRRT, SRSF1, SRSF10, SRSF11, SRSF2, SRSF3, SRSF7, SS18L2, SSBP1, SSBP3, SSRP1, SSU72, STIL, STK11, STRAP, STRIP1, SUFU, SUGP1, SUGT1, SUPT16H, SUPT5H, SUPT6H, SUPV3L1, SURF6, SUZ12, SYF2, SYMPK, SYS1, TACC3, TADA2A, TADA3, TAF10, TAF1B, TAF1C, TAF1D, TAF2, TAF6, TAF8, TAL1, TAMM41, TANGO6, TARS1, TARS2, TBCA, TBCB, TBCC, TBCD, TBCE, TBL3, TBP, TCERG1, TCL1A, TCP1, TELO2, TEN1, TERF2, TET1, TEX10, TFAM, TFB2M, TFIP11, TFRC, TGFBR1, TGFBR2, TGS1, THAP1, THAP11, THG1L, THOC1, THOC3, THOC5, THOC7, TIMELESS, TIMM10, TIMM13, TIMM22, TIMM23, TIMM44, TIMM9, TIPRL, TKT, TMA16, TMED2, TMEM258, TMX2, TNFAIP3, TNPO3, TOE1, TOMM20, TOMM22, TOMM40, TONSL, TOP1, TOP2A, TOP3A, TOPBP1, TP53, TP53RK, TPI1, TPR, TPT1, TPX2, TRA2B, TRAIP, TRAPPC1, TRAPPC11, TRAPPC3, TRAPPC4, TRAPPC8, TRIAP1, TRMT112, TRMT5, TRNT1, TRPM7, TRRAP, TSC1, TSC2, TSEN2, TSEN34, TSEN54, TSFM, TSG101, TSLIG3B, TSR1, TTC1, TTC27, TTC4, TTF2, TTI1, TTI2, TTK, TUBA1B, TUBA1C, TUBB, TUBE1, TUBG1, TUBGCP2, TUBGCP3, TUBGCP4, TUBGCP5, TUBGCP6, TUT1, TXN, TXNL4A, TXNRD1, U2AF1, U2AF2, U2SURP, UBA2, UBA3, UBA52, UBAP1, UBE2D3, UBE2I, UBE2L3, UBE2M, UBE2N, UBL5, UBTF, UFL1, UMPS, UNC45A, UNC50, UPF1, UPF2, UQCRB, UQCRC1, UQCRC2, UQCRFS1, UQCRH, UQCRQ, URB1, URB2, URI1, URM1, UROD, USP10, USP36, USP39, USP5, USP7, USP8, USPL1, UTP15, UTP18, UTP20, UTP23, UTP25, UTP3, UXS1, VARS1, VARS2, VCP, VEZT, VHL, VMA12, VMA22, VMP1, VPS13D, VPS18, VPS25, VPS28, VPS29, VPS35, VPS37A, VPS41, VPS51, VPS72, VRK1, WAC, WARS1, WBP11, WDHD1, WDR1, WDR12, WDR18, WDR24, WDR26, WDR3, WDR33, WDR4, WDR43, WDR46, WDR5, WDR55, WDR70, WDR73, WDR74, WDR75, WDR77, WDR82, WEE1, WNK1, WNT1, WNT5A, WRN, WT1, WTAP, XAB2, XPA, XPC, XPO1, XPO5, XRCC3, XRCC5, XRCC6, XRN2, YAE1, YARS1, YARS2, YBX1, YEATS2, YEATS4, YJU2, YJU2B, YKT6, YRDC, YTHDC1, YY1, ZBTB11, ZBTB17, ZBTB35, ZC3H18, ZC3H8, ZCCHC9, ZCRB1, ZFC3H1, ZMAT2, ZMAT5, ZMYND8, ZNF207, ZNF236, ZNF335, ZNF574, ZNF830, ZNG1E, ZNHIT3, ZNHIT6, ZW10, ZWINT
